Paper: PMC11311641
Source: Rummagene, which extracts columns of genes from supplementary tables. Genes are given as human symbols even where the study used another organism, and not in the table's order.

Column: cancers-16-02766.nxml-Table_1-Fusion_Gene
Genes (66): ADAM9, AKAP13, APP, ARHGEF39, ATP1B1, BIN3, CADM1, CCAR2, CD74, CD9, CDH1, CDH6, CDK1, CLU, DDHD2, DIP2B, DPYSL2, ERO1A, F11R, FAM91A1, FGFR1, FLYWCH1, FOXA1, GDF15, HMBOX1, IKBKB, ITGB1, KCTD9, KIF13B, KRAS, MDK, MRPL13, MTUS1, NOTCH2, NPTN, NSD3, PARP8, PCM1, PDE7A, PLCG2, PMEPA1, POFUT3, POMK, PPHLN1, RAB3IL1, RALGAPA1, RBPMS, ROCK1, SARAF, SDC4, SETD4, SLC3A2, SMAD4, STMN2, TENM4, THAP7, THBS1, TNC, TNFRSF10B, TSHZ2, UNC5D, VTCN1, WRN, ZCCHC7, ZMYM2, ZNF704
